Paper: PMC10952722
Gene lists read by software from the paper's tables and supplementary files (Rummagene). Names were converted to human gene symbols, whatever the organism studied; row order is not kept.

Column: JNC-166-346.nxml-TABLE_1-Up_regulated_proteins
Genes (43): ACTB, ACTC1, ACTG1, ALDH1L1, APOE, BCAN, CCAR2, CHCHD3, CHGA, COL1A1, COL1A2, CTTN, DYSF, H6PD, HNRNPH2, IRGQ, KRT76, NDUFA2, PARVA, PCOLCE, PDIA3, PEBP1, PFKP, PPIA, PPIB, PRDX1, PREP, PRKAA1, PTGDS, RAB9A, RELL1, RPL32, RPS7, SARNP, SCG5, SEPTIN7, SNX5, SOD3, SPOCK2, TNR, TP53BP1, TPM4, VIM
